Paper: PMC11347467
Gene lists read by software from the paper's tables and supplementary files (Rummagene). Names were converted to human gene symbols, whatever the organism studied; row order is not kept.

Column: 12026_2024_9484_MOESM1_ESM.docx-0-Marker
Genes (8): CD14, CD19, CD4, CD8A, CEACAM8, IL3RA, NCAM1, PTPRC
